Source: Rummagene, which extracts columns of genes from supplementary tables. Genes are given as human symbols even where the study used another organism, and not in the table's order.

Genes (514): HMOX1, DIPK1C, CIT, UTP3, CEBPD, FOXK1, DHRS3, ARHGEF17, IQGAP3, STMN4, ATP6V0E2, SLC7A11, MELTF, ZFP36L1, IDH2, TENT5A, LIMK1, TECPR1, SOX4, MAP1LC3C, TP53I11, LRP1, SLC26A11, TFB2M, CNN1, FZD2, PCSK4, CHI3L1, HSPB1, STXBP2, FOS, ZCCHC24, CEP131, ZNF441, CHRM4, CDH1, ECHDC2, FSCN1, EML2, PTPRF, FGFRL1, CCDC9, DNASE2, LANCL2, VSTM2L, CAPG, TEX101, C1R, MEIS3, FAM114A1, IL17RC, PLXND1, COL8A2, RPL28, MXRA8, IFI44, IGFBP5, FAM20C, CRELD1, H2AC8, ATN1, VANGL2, GAA, MAST1, GDPD2, ACSL1, DDX60, VOPP1, ERBB2, LITAF, GJA3, NUAK2, HS6ST1, ADAMTSL1, SLC3A2, ADGRG1, NXN, COL4A2, ARRB2, ENGASE, CNTNAP3, DAP, ACAP1, TOX2, H2AC13, TNS3, RCN3, ABCA7, GPX3, ADD2, P3H3, LARGE1, PALM, IFI16, PTBP2, AEN, ZMPSTE24, PPM1D, RNF208, SLC16A3, OVGP1, RTL8C, EBF4, ZNF267, SPOCK2, SOX5, CACNG6, BMP4, HERC6, ATF3, PGGHG, SHC2, NATD1, DNTTIP2, TKT, LYST, RIN2, FBLN7, TNNT1, ERGIC1, IFIT1, LGALS9, LENG8, CAVIN1, PROB1, RRAS, COL5A3, HMGA1, TAGLN, PGF, GLRX2, H2BC26, KLHL25, ELN, PLOD1, NTS, PKNOX2, VGF, STON1, PAMR1, AMT, SORBS1, TIMP2, MYL9, KLHDC8A, H2BC14, B4GALNT3, RFLNB, FBLN1, GNB2, CSRP2, DBNDD1, SCARB1, SLC38A3, NOP58, RGS16, C12orf75, COL1A1, PCSK7, TRMT10C, CHRNB1, ATP2B1, GDA, PCDH18, SHISA4, OLFML2A, FBLN5, CHGB, MYO15B, PLA2G4C, SELENOM, LGALS3BP, FEZF2, DDR1, DLL1, FKBP8, TMEM106C, MYBL2, BCAM, B3GALT1, NTN1, EHD2, CLIP3, AKR1B10, GFRA2, TUBA1B, FGFR3, RNF157, SHF, NOTCH1, COL9A2, CSRP1, IFITM3, ARHGEF19, PTP4A1, SUN2, TLR4, SEPTIN8, PRRX1, SHKBP1, AKR1C1, DHCR24, PLCD3, PPP1R15A, CTSO, RASSF4, STEAP3, PGM2L1, MMP15, KMT5C, CXCL14, FBLIM1, ADGRL1, MYORG, SCARA3, RASD1, HEPH, RHOC, SLC30A1, SLC6A9, TIMP3, LRP5, DCHS1, UPK3B, TSKU, STMN1, HSPA5, MYADM, ULK1, CD34, TRIL, SEPTIN4, VWA1, RASL11B, LOC400499, COBL, CNN2, NIPSNAP1, ZNF496, NCMAP, ADAMTS10, NAP1L3, MYO1C, TNFRSF10D, MYB, YPEL3, MFAP5, NRBP2, DHRS2, MAN2B2, SMCO4, H2BC6, CD109, VAV3, ZIC5, LTBP1, PHLDB1, ASNS, CNPY3, SLC4A3, NME4, IFI44L, BTG2, PLP1, AGT, LTBP3, ANKRD1, GFAP, QSOX1, SAMD9, MGAT5, NHERF2, FXYD6, NPR3, RPS15, SPINT1, GRAMD2A, C2orf92, PBXIP1, KCNH2, HR, KRT80, LEMD1, ARID5A, PKP1, NPC2, PTPRN, RGS4, DCLK1, LOXL4, COL26A1, HBEGF, TNFAIP3, ABCC3, SH3BP4, GCNA, PLPPR2, CEBPG, CDCP1, TSPAN15, TSNAXIP1, C1QL1, ACTA2, HES5, H1-2, STX1B, SH3BP2, NUMBL, MCAM, H1-4, DPYSL5, H2BC17, H2BC21, LTBP4, PIK3AP1, GADD45A, SSH3, HAAO, CTSV, LDLRAD4, CADM4, ISYNA1, S100A2, ST6GALNAC6, TTYH3, COL5A1, GAS6, RINL, COL18A1, PLXDC1, H1-10, TNNC1, SLC9A9, GYG2, TMEM229B, H2BC18, LTBP2, NHERF1, LIPG, LRRC4B, MLLT6, SLC16A1, PTX3, KIF3C, GAREM2, ADGRG2, CDK16, CHAC1, PLK2, DIP2C, H2BC12, SLC15A2, GNAI2, TRMT13, LAYN, ARID3A, ABCB1, NUCB1, NUP210, GPC2, CD99, NCAM1, KDR, ASMTL, MAP4K2, TMEM94, AHDC1, EFS, MAP3K21, TRIM8, MFGE8, LMOD1, PIANP, LOXL1, SMOC1, SOCS3, PDLIM7, HSPG2, RCOR2, HSPH1, WDTC1, ARF1, SLC22A17, COL4A4, HDAC11, GGH, GATD1, DOCK4, H4C11, CYB5R2, APOL3, TNFRSF9, CACNB3, LARGE2, CALM3, BIRC3, C3, CIC, JUND, KLF10, OSBPL5, NECAB3, DGKI, BMF, SCNN1A, PCSK6, ANXA6, RAB39B, CELSR2, H2BC9, OAS2, LGALS1, DVL1, NR4A1, EPC2, PTPRS, H1-0, OASL, CDK18, DLK1, PODXL, OAS1, RND2, MMP14, LRRN4CL, LEFTY2, H2BC13, KCNN4, FURIN, PPP1R13L, C1QTNF1, RELL1, SERPING1, RPL18A, PDGFA, H1-3, CACNG4, CHST6, FES, ACTN1, BCL6, ARHGEF28, SPEG, MRGPRF, THUMPD2, ZMYND10, CRYAB, GALNT16, CXCR4, CTSZ, SLC25A23, NINJ1, ANXA1, KCTD12, C1QTNF5, UTP20, CNTNAP3B, FNDC4, LMCD1, MAP1LC3A, SEZ6L2, TGFB1I1, RPP40, CAMKV, CLSTN3, SFRP1, H3C11, ITM2C, MRC2, RGS11, TPM2, SUSD6, ITGB4, NNMT, JUP, RNF44, INA, C21orf91, PRSS33, LPAR2, GMDS, KIF1A, AEBP1, SLC25A6, GRIA2, BOK, VCAM1, PDE2A, ARSI, ATP13A2, FBXO30, RPS19, PPDPF, ACBD4, TCAF2, HHIP, PIF1, SDC3, CERCAM, KIF18B, VAT1L, IFITM1, WSCD1, CCT2, RGMA, LPP, GBP1, CASTOR2, PRSS12, WDR35, ACTG2, NOTCH3, GMPR, MX1
Column: Table6.XLSX-ReNcell_CX-Supplementary_Table_6_List_of_differentially_expressed_genes
Caption: expressed genes in both SK-N-SH and ReNcell CX cells are listed in Supplementary Table **6**  Click here for additional data file

Genes (513): COL5A3, DLK1, COL5A1, PTPRN, FAM20C, HSPG2, RHOC, H3C11, PRSS33, GLRX2, CD99, GRIA2, GMDS, LEFTY2, H2BC18, DDR1, DIPK1C, LGALS1, COL1A1, CDK18, TFB2M, GAS6, PLCD3, H1-2, H2BC13, PTX3, LTBP2, ZCCHC24, VCAM1, LYST, H2AC8, LRRC4B, HSPH1, TNNC1, OLFML2A, PIK3AP1, KLHDC8A, TNNT1, GFRA2, TECPR1, CCT2, PPP1R15A, FEZF2, LPP, TMEM229B, ANKRD1, CASTOR2, IFI16, ARF1, SCARA3, ADGRL1, ZMYND10, ST6GALNAC6, EPC2, SHISA4, GAA, ERBB2, SLC22A17, RASL11B, COL26A1, HMOX1, S100A2, RND2, JUP, CHAC1, CHGB, MYB, PGGHG, ISYNA1, ACBD4, COL4A2, CD34, C2orf92, SSH3, ECHDC2, SCARB1, C1QL1, GMPR, H2BC21, ERGIC1, ARID5A, STXBP2, PIF1, RNF208, AMT, LMCD1, FBLN7, LDLRAD4, ARSI, GALNT16, CLSTN3, SLC3A2, COL4A4, RCN3, LPAR2, SPOCK2, MX1, PPM1D, STMN1, KIF18B, MAP3K21, B4GALNT3, PLXND1, PODXL, SLC15A2, LEMD1, ITGB4, PLXDC1, TNFRSF9, ITM2C, MAN2B2, TPM2, WDTC1, MEIS3, SUSD6, OASL, MYADM, CNPY3, PTPRS, ASNS, NCMAP, TSKU, CTSZ, PROB1, ARHGEF19, ARHGEF28, AGT, CHRM4, FAM114A1, RPS15, MYORG, KLF10, SAMD9, RCOR2, CNTNAP3, CEBPD, KIF3C, ACTA2, SEZ6L2, COL8A2, C1QTNF1, SEPTIN8, CELSR2, PTP4A1, PPP1R13L, DDX60, GBP1, TNS3, CDK16, GRAMD2A, TLR4, MAP1LC3A, SUN2, ADAMTS10, SMOC1, PGM2L1, MXRA8, ATP2B1, GNB2, RGS16, TSNAXIP1, IGFBP5, INA, LARGE1, ULK1, NME4, PCDH18, IFIT1, CIC, NOTCH1, SERPINA3, DNASE2, ZIC5, VAT1L, ACAP1, CEP131, RPS19, LTBP3, PPDPF, NPC2, ARID3A, STMN4, SFRP1, HBEGF, PRSS12, NIPSNAP1, KCTD12, EML2, STEAP3, GPX3, PCSK6, SLC6A9, UTP3, PBXIP1, TIMP2, CAPG, RNF157, NUCB1, LRP1, MELTF, TEX101, PKP1, CDH1, BMF, TRMT13, DOCK4, DLL1, SDC3, TRIL, WDR35, CAVIN1, TSPAN15, VOPP1, MYO1C, ACTN1, NXN, ACSL1, YPEL3, RGS11, PCSK7, HAAO, FES, SPINT1, KRT80, ELN, CALM3, SLC26A11, NTN1, HS6ST1, TNFAIP3, MLLT6, SORBS1, MRC2, SLC25A23, SOCS3, H4C11, RASSF4, RNF44, GATD1, THUMPD2, TMEM94, TMEM106C, NPR3, CHRNB1, H2BC14, H1-3, ASMTL, SERPING1, MGAT5, C3, CACNB3, MFAP5, TENT5A, FSCN1, ATN1, NHERF1, LRRN4CL, TOX2, PDE2A, LMOD1, PHLDB1, CNN2, DCHS1, IFITM3, MCAM, LRP5, PLOD1, GYG2, HR, NINJ1, ANXA6, DPYSL5, BCAM, NRBP2, ACTG2, CACNG4, LTBP4, CNTNAP3B, DHRS3, LIPG, FURIN, IFI44L, FZD2, RAB39B, MFGE8, COL9A2, LGALS9, RINL, AKR1C1, FBXO30, SLC7A11, RTL8C, PKNOX2, ANXA1, UTP20, ZNF441, TCAF2, H2BC26, ADGRG2, ADD2, MRGPRF, FOXK1, TTYH3, C21orf91, ZFP36L1, PIANP, CXCL14, CIT, CYB5R2, GPC2, CHST6, APOL3, SLC30A1, RPL18A, AKR1B10, PAMR1, EHD2, HSPA5, GJA3, SOX4, KDR, MYO15B, PGF, TP53I11, GADD45A, EBF4, SHKBP1, NHERF2, KCNH2, KLHL25, CAMKV, ATP13A2, NECAB3, DAP, CRYAB, DCLK1, VANGL2, RELL1, NTS, AEN, SLC4A3, TAGLN, ABCC3, ZNF267, H2BC17, CD109, TGFB1I1, LARGE2, PLK2, C1QTNF5, IQGAP3, FXYD6, IDH2, HES5, DBNDD1, SH3BP2, STON1, HMGA1, PTBP2, CADM4, ZNF496, DHCR24, NUAK2, IFI44, TKT, NOP58, MAST1, MYBL2, CTSV, DNTTIP2, PLP1, GDA, SCNN1A, PDGFA, IL17RC, GCNA, MMP15, HHIP, LTBP1, PTPRF, GDPD2, CACNG6, FBLN1, FKBP8, CXCR4, SLC16A3, GAREM2, NUMBL, DHRS2, EFS, TRMT10C, PLPPR2, RGMA, TUBA1B, PLA2G4C, ARHGEF17, GFAP, CCDC9, SPEG, HDAC11, TIMP3, MAP4K2, BIRC3, PALM, ABCA7, AHDC1, KCNN4, CTSO, BOK, NUP210, CSRP1, CHI3L1, OVGP1, SH3BP4, GGH, MMP14, HSPB1, VSTM2L, JUND, STX1B, FOS, AEBP1, SHF, SHC2, MAP1LC3C, CRELD1, VAV3, NNMT, NAP1L3, OAS2, H2BC12, FGFRL1, PRRX1, FNDC4, SLC16A1, NCAM1, P3H3, SOX5, IFITM1, WSCD1, LOXL4, C12orf75, DVL1, RIN2, H2BC9, UPK3B, SMCO4, CERCAM, FBLIM1, SLC9A9, SLC38A3, SEPTIN4, NOTCH3, RPL28, ATF3, MYL9, ADGRG1, NR4A1, TRIM8, OSBPL5, PCSK4, ABCB1, FGFR3, RGS4, KIF1A, RPP40, DGKI, HERC6, CEBPG, LGALS3BP, ENGASE, CNN1, KMT5C, QSOX1, LENG8, ADAMTSL1, RFLNB, LAYN, H1-10, FBLN5, ZMPSTE24, RASD1, VWA1, GNAI2, COBL, H1-4, SLC25A6, B3GALT1, VGF, ARRB2, CDCP1, C1R, LIMK1, TNFRSF10D, BCL6, LITAF, LOXL1, RRAS, H1-0, LANCL2, PDLIM7, BTG2, SELENOM, BMP4, NATD1, OAS1, CLIP3, ATP6V0E2, HEPH, COL18A1, DIP2C, H2AC13, CSRP2
Column: Table6.XLSX-ReNcell_CX-Unnamed_1
Caption: expressed genes in both SK-N-SH and ReNcell CX cells are listed in Supplementary Table **6**  Click here for additional data file

Paper: PMC4615820 (part 3 of 3)
